Paper: PMC5906078
Gene lists read by software from the paper's tables and supplementary files (Rummagene). Names were converted to human gene symbols, whatever the organism studied; row order is not kept.

Column: aar8187_TableS1.xlsx-SurfaceChIP_GM_multi_channel-Unnamed_1
Caption: http://advances.sciencemag.org/cgi/content/full/4/4/eaar8187/DC1
Genes (6): C5 C7 C3 C4A C2 C6
